Gene lists read by software from the paper's tables and supplementary files (Rummagene). Names were converted to human gene symbols, whatever the organism studied; row order is not kept.

Genes (14): AGPAT3, CLVS2, D2HGDH, DYNC1H1, EIF4A2, HECW2, KDF1, KTI12, MGAT3, MGAT5B, NFIX, RAB11B, RAB8B, TSC1
Column: 41525_2024_411_MOESM1_ESM.pdf-4-Unnamed_1

Genes (95): ACVR2A, AGO4, AHDC1, ANK2, ANKH, ANKRD11, APBB1, ARID1B, ASH1L, ATP2B2, ATP4A, BRSK2, BTG3, CACNA1D, CAPRIN1, CASKIN1, CDK13, CELF1, CELF4, CHD2, CHD3, CHD8, CORO2B, CTCF, CTNNA2, CTNNB1, CYFIP2, DIP2A, DIP2C, DMPK, DPYSL2, DSCAM, DYNC1H1, EBF3, EHMT1, EPOR, GABBR2, GRIA2, GRIN2B, HDAC4, HECTD4, INTS3, ITGB4, ITPR3, KCNMA1, KCNQ3, KIF1B, KIF5C, KMT2A, KMT2C, MAPK8IP3, NCKAP1, NF1, NIPBL, NRXN1, NRXN3, OBSCN, PLXNA1, PLXNB1, PRDM16, PRR12, PSMD12, PSMD6, PTPRF, RAB11FIP4, RALGAPB, RFX3, RORB, RUNX1T1, SCN1A, SCN2A, SHANK2, SHANK3, SIN3A, SLC6A1, SLC6A2, SLC9A3, SMARCA2, SMARCC2, SPEN, TAF4, TANC2, TBCEL, TCF7L2, TLE3, TRIP12, TSC1, UBR1, UBR5, WAC, XPO1, YWHAG, ZBTB20, ZMYND11, ZMYND8
Column: 41525_2024_411_MOESM1_ESM.pdf-9-Unnamed_0

Genes (100): ACLY, ADCY5, ADNP, AP2S1, ASXL3, ATG13, ATG9B, ATP1A3, AUTS2, CACNA1E, CAMK2A, CAMTA2, CELF2, CGREF1, CORO1A, CREBBP, CSNK1E, CSNK2A1, CUL3, CYLD, DEAF1, DEDD, DLG4, DLL1, DNMT3A, DYRK1A, EFTUD2, FAM120A, FBXO11, FOXP1, GABRA1, GABRB3, GIGYF1, H3-3A, HAPSTR1, HNRNPD, HNRNPUL2, INO80D, IRF2BPL, ITSN1, KCNB1, KCNH7, KDM3B, KDM5B, KDM6B, KMT5B, KPNA1, MARK2, MBD5, MED13, MED13L, MED23, MEF2C, MEIS2, MLXIP, MRFAP1, MYO18A, MYT1L, NAA15, NAA25, NACC1, NAV3, PACS1, PAX5, PBX1, PHF12, PHF2, PHF21A, PIK3CA, POGZ, PPP1R9B, PRH1, PSMD11, PTEN, PTGDR2, RAI1, ROPN1, SATB2, SETD5, SKI, SPAST, SRPRA, STXBP1, SYK, SYNCRIP, SYNGAP1, SYT1, TAOK1, TBL1XR1, TBR1, TCF20, TCF4, TLE4, TLK2, TNPO3, TRAF2, USP49, VEZF1, WDFY3, ZMYM2
Column: 41525_2024_411_MOESM1_ESM.pdf-10-TRAF7

Genes (100): ABCE1, ABL1, ANP32A, AP3B2, ARF3, ARID2, ASXL1, BCL11A, BLTP2, BRD4, BRPF1, CACNA1C, CACNA1G, CAMK2G, CAMTA1, CASZ1, CNOT1, CNOT3, COL4A1, CPSF7, CTNND1, CTR9, DHX30, DMWD, DNM1L, EIF4E, ENC1, ERF, FBN1, FUBP3, G3BP1, GLI3, GNAI1, H4C11, HECW2, ITPR1, KANSL1, KAT6A, KAT6B, KBTBD7, KIF11, KIF1A, KIF2A, KMT2D, LDB1, LONP1, MAP1A, MAP3K7, MBD6, MIB1, MKX, MORC2, MSI1, MSL2, MTOR, MYCN, NALCN, NFIA, NFIB, NFIX, NLGN2, NOTCH1, NR4A2, NSD1, NTRK2, NUP155, PAFAH1B1, PAPOLG, PHF3, PIK3R2, PPM1D, PPP2R5D, PRKG2, PRPF8, PRR14L, PSMC3, PTCH1, PTPN11, PUF60, QRICH1, RAB11B, RHOBTB2, RIT1, RYR2, SEMA6B, SETD1A, SETD1B, SETD2, SF3B2, SLC2A1, SMARCA4, SMARCE1, SOS1, SOX5, SPRY2, TERF2, TM9SF4, TSHZ1, ZBTB21, ZNF462
Column: 41525_2024_411_MOESM1_ESM.pdf-11-ZNF292

Genes (100): ABCC9, ACTL6B, ADGRB1, AFF3, AGO1, ALDH18A1, ANK3, ARF1, ARHGAP35, ARID1A, ARID5B, ARIH1, ASXL2, ATF2, ATP1A2, ATP1B1, ATP2B1, ATP6V0A1, ATP6V1A, BAP1, BCL11B, BICD2, BLTP1, BRAF, BRD3, BRSK1, BRWD1, C3, CACNA1A, CAMK2B, CASKIN2, CBX5, CDC42, CDC42BPB, CDK8, CHAMP1, CHD4, CHD7, CLPTM1, CPD, CSDE1, CUX2, DDB1, EIF4A2, ELAVL3, ERLIN1, FBN2, FRMD5, GAPVD1, HDLBP, HECTD1, HIC2, HNF4A, INHBA, JAG1, KBTBD6, KDM1A, LARP1, LRFN3, MED24, MSANTD2, MYH3, NPR1, PAK1, PAX2, PDE10A, PRKCB, PUM2, RBBP4, SALL3, SBNO2, SCAF1, SCAPER, SCN3A, SCUBE3, SF1, SF3B3, SNRNP200, SOX2, SOX4, SOX9, SPTAN1, STAT1, STX1B, SUPT6H, TAB2, TAOK3, TBX3, TERF2IP, TNPO2, TNRC6A, TNRC6B, TRPM3, TRRAP, UBTF, WDR26, WDR48, ZBTB10, ZBTB34, ZNF536
Column: 41525_2024_411_MOESM1_ESM.pdf-12-SOX11

Genes (100): BICRA, CERT1, CLTC, COL2A1, CSNK2B, CTBP1, DDX23, DHDDS, DNM1, DPF2, EEF1A2, EIF5A, EP300, EXT1, FBXW7, FGFR1, FGFR2, FGFR3, FOXG1, FOXP2, GABRB2, GABRG2, GATA3, GATAD2B, GFAP, GLYR1, GNAO1, GNAS, GNB1, GNB2, GRIN1, GRIN2A, GSK3B, H1-4, H2AC6, H2AC8, HDAC2, HIVEP2, HK1, HNRNPK, HNRNPU, HRAS, KCNA2, KCND3, KCNH1, KCNQ2, KCNT1, KCNT2, KIDINS220, KLF7, KLHL20, KMT2B, KMT2E, KRAS, LZTR1, MAGEL2, MAP2K1, MFN2, MN1, ODC1, OTX2, PACS2, PCBP2, PDE4D, PHIP, PHLDB1, PIK3R1, PIP5K1C, POLR3B, POU3F3, PPP1CB, PPP2CA, PPP2R1A, PPP3CA, PRKAR1B, PSMC5, PTPRD, PURA, RAB14, RAC1, RALA, RFX7, RORA, SATB1, SCN8A, SET, SETBP1, SHOC2, SMAD4, SMAD6, SMARCB1, SMC3, SNAP25, SON, SOX10, SPOP, SPTBN1, SRCAP, SRP54, SRRM2
Column: 41525_2024_411_MOESM1_ESM.pdf-13-CIC

Genes (100): ACTA2, AKT3, AMH, AMIGO1, ANKRD12, AP1G1, AP3D1, ARCN1, ARHGAP32, ATP6V1B2, B3GNT6, BCAS3, BCL9, BMPR1A, BOD1L1, BPTF, BTBD10, CACNA2D1, CALM1, CAMK2D, CAMK4, CBL, CBLL1, CBX3, CDKN1C, CDKN2AIP, CENPE, CENPV, CHD5, CHMP7, CNOT2, CPSF6, CRIM1, DAZAP1, DCAF7, DCTN2, DDX6, DLK2, DOP1A, DOT1L, DPYSL5, DRD2, DUS1L, DUSP16, EIF3B, EIF3G, ELAVL4, EML6, ESRRG, ETF1, EZH2, FBXO28, FEZF2, FGF12, FOSL2, FUS, G3BP2, GABBR1, GAK, GGNBP2, GOLGA4, GPR4, GRIK2, GRN, HCN1, HNRNPA2B1, HSP90AB1, INF2, KAT5, KAT8, KCNA1, KCNC1, KCNJ6, KIF5B, KLHDC3, KLHL6, NSD2, RESF1, STAG1, TCF12, TCF3, TFAP4, TOP2B, TRIM8, TRIO, U2AF2, UBE3A, UPF1, USP7, VAMP2, VCP, YY1, ZBTB18, ZBTB7A, ZEB2, ZFHX3, ZFHX4, ZMIZ1, ZNF148, ZNF865
Column: 41525_2024_411_MOESM1_ESM.pdf-14-SRSF1

Genes (83): LEF1, LEO1, LHX2, LMNB1, LRRC4, MAEA, MAFB, MAP2, MAP4K4, MAX, MCOLN1, METTL2A, MIP, MRTFA, MTCL2, MYRF, NACA, NAMPT, NARS1, NEDD8, NEO1, NKX2-1, NOTCH2, NPTN, NR3C2, NUCLEOLIN, OTUD7A, PAPOLA, PBX3, PCSK2, PISD, PLXNA2, PPARG, PPFIA2, PRKAR1A, PRKCE, PRKD1, PRKG1, PROC, PSMA3, RAB11A, RAB43, RAF1, RAP1B, RARA, RARB, RBM12, RMND5A, RPL10A, RPL19, RTN4RL2, RUSC1, SCAF4, SCN4A, SEC16A, SF3B1, SF3B4, SLC15A3, SLC39A8, SLC4A4, SOX6, SPI1, SPTBN2, SRRM3, SRSF7, SUPT16H, SVEP1, TFAP2B, TMEM63B, TNFRSF11A, TNFRSF21, TNNC2, TSC2, UBA2, USP46, VPS4A, WAPL, WDR37, ZBTB1, ZDBF2, ZDHHC5, ZNF423, ZNF644
Column: 41525_2024_411_MOESM1_ESM.pdf-15-LASP1

Genes (34): ARID1B, CALN1, CCDC170, CCDC7, CCR6, CD109, CFTR, CPED1, CUL2, CYLC2, DPYS, ETF1, FANCC, HOMER1, HTR7, KCNV2, KIF24, LINGO2, NUDT12, OCA2, PXDNL, RABEPK, RBM28, RFX3, SH2D4B, SLC7A2, SND1, SRFBP1, TRIM8, XKR9, ZFHX4, ZNF16, ZNF277, ZNF517
Column: 41525_2024_411_MOESM1_ESM.pdf-19-ARHGEF28

Genes (7): DSCAM, DYNC1H1, MRPL51, PAX7, PCBP1, PLXNB1, PRR12
Column: 41525_2024_411_MOESM1_ESM.pdf-22-Unnamed_4

Genes (30): ABCD1, ACSL4, AMMECR1, ATP11C, AVPR2, BRCC3, CFP, CLCN5, CLDN2, FUNDC2, GDI1, HCFC1, IDH3G, IL1RAPL2, INTS6L, KDM6A, KLHL34, LAS1L, MAGEH1, MORC4, MSN, NALF2, NYX, OCRL, PHF6, PHKA2, SASH3, USP9X, WDR13, WWC3
Column: 41525_2024_411_MOESM1_ESM.pdf-23-Unnamed_4

Genes (15): AJAP1, B3GALT6, CAMTA1, GABRD, GPR153, HES2, HES3, INTS11, KCNAB2, KIF1B, MIB2, PANK4, PIK3CD, PRKCZ, SRM
Column: 41525_2024_411_MOESM1_ESM.pdf-24-AGRN

Genes (28): AGMAT, ARHGEF10L, CAPZB, DDI2, DISP3, ECE1, EIF4G3, EPHB2, FBXO2, FBXO42, HTR6, KAZN, KDF1, KDM1A, KIF17, MTOR, OTUD3, PAX7, PDIK1L, SLC66A1, SLC9A1, SPEN, TENT5B, TNFRSF1B, UBR4, USP48, WNT4, ZBTB17
Column: 41525_2024_411_MOESM1_ESM.pdf-25-EXOSC10

Genes (27): A3GALT2, ADGRB2, AGO3, AGO4, AHDC1, C1orf122, CLSPN, COL8A2, CSF3R, DLGAP3, DNAJC8, FAM76A, GMEB1, GRIK3, HDAC1, KHDRBS1, MANEAL, NCDN, PHC2, PTPRU, RBBP4, SESN2, SFPQ, STX12, THEMIS2, TXLNA, ZBTB8A
Column: 41525_2024_411_MOESM1_ESM.pdf-26-SLC9A1

Genes (23): B4GALT2, BEND5, BEST4, CDC20, CTPS1, DMAP1, FAF1, HECTD3, KTI12, LRRC41, MAST2, NRDC, NT5C1A, PLK3, PTPRF, RNF11, SLC2A1, SMAP2, SZT2, TAL1, TIE1, TRIT1, TTC39A
Column: 41525_2024_411_MOESM1_ESM.pdf-27-PABPC4

Genes (29): AK4, ALG6, ANKRD13C, CCN1, CELSR2, CFAP276, CNN3, COL11A1, DHCR24, FNBP1L, GNAT2, JAK1, LMO4, LRP8, LRRC8C, NFIA, PLPP3, PLPPR4, PLPPR5, PODN, PRKAA2, RABGGTB, RPL5, S1PR1, SLC71A1, ST6GALNAC5, TAF13, TTC22, TTLL7
Column: 41525_2024_411_MOESM1_ESM.pdf-28-ZFYVE9

Genes (25): ARNT, ATP1A1, C1orf56, CSDE1, GOLPH3L, H2AC20, IGSF3, INTS3, KCNC4, NPR1, OTUD7B, PIP5K1A, PPM1J, PRPF3, PTGFRN, RAP1A, RPRD2, SEMA6C, SNX27, STRIP1, TARS2, TIPE2, TRIM33, TRIM45, ZNF697
Column: 41525_2024_411_MOESM1_ESM.pdf-29-GSTM2

Genes (20): ADAR, ARHGEF11, ARHGEF2, ASH1L, BCAN, CLK2, ENTREP3, ETV3, ETV3L, GON4L, HAPLN2, KCNN3, KHDC4, LMNA, NES, RIT1, SMG5, SSR2, THBS3, TRIM46
Column: 41525_2024_411_MOESM1_ESM.pdf-30-C1orf43

Genes (18): ATP1B1, CADM3, CFAP126, COPA, DCAF8, DDR2, GPR161, KIRREL1, MPZ, NOS1AP, NUF2, POGK, POU2F1, PPOX, PRDX6, SFT2D2, SPTA1, VANGL2
Column: 41525_2024_411_MOESM1_ESM.pdf-31-KIRREL1

Genes (20): BRINP3, CAMSAP2, DARS2, DHX9, IVNS1ABP, KIF21B, KLHL12, LGR6, NAV1, NCF2, PPFIA4, RABGAP1L, RASAL2, RGL1, SERPINC1, TMEM183A, TMEM9, TNNT2, XPR1, ZNF281
Column: 41525_2024_411_MOESM1_ESM.pdf-32-DARS2

Genes (29): ACBD3, ATP2B4, BPNT1, C1orf115, CDC42BPA, CNTN2, DSTYK, EIF2D, FLVCR1, GUK1, HLX, KCNK2, KCTD3, KLHDC8A, NFASC, OBSCN, PFKFB2, PIGR, PIK3C2B, PPP2R5A, PROX1, RCOR3, SLC30A10, SLC41A1, SLC45A3, SLC60A1, TGFB2, TMCC2, WDR26
Column: 41525_2024_411_MOESM1_ESM.pdf-33-ATP2B4

Genes (16): ABCB10, AHCTF1, EDARADD, GALNT2, KCNK1, MAP3K21, MTR, NLRP3, RYR2, SCCPDH, SH3BP5L, TAF5L, TARBP1, TRIM67, TTC13, ZNF496
Column: 41525_2024_411_MOESM1_ESM.pdf-34-RAB4A

Genes (9): CAMK2G, DUSP29, GLUD1, HECTD2, KCNMA1, NDST2, PLAU, ZCCHC24, ZSWIM8
Column: 41525_2024_411_MOESM1_ESM.pdf-37-ZSWIM8

Genes (31): ARMH3, ATRNL1, CHUK, CRTAC1, CTBP2, CYP26C1, ERLIN1, FBXL15, FRAT1, FRAT2, HELLS, HIF1AN, HMX2, HPS6, HSPA12A, KIF11, NEURL1, PAX2, PDZD8, PI4K2A, PIK3AP1, PLEKHA1, PRLHR, RBP4, RRP12, SLIT1, SORCS3, TAF5, TBC1D12, TM9SF3, WNT8B
Column: 41525_2024_411_MOESM1_ESM.pdf-38-TNKS2

Genes (19): ADGRA1, ASCL2, BRSK2, CCKBR, DPYSL4, DUSP8, EBF3, FHIP1B, FOXI2, INPP5A, PGAP2, PHRF1, PSMD13, PTDSS2, PWWP2B, SLC25A22, STIM1, STK32C, TNNT3
Column: 41525_2024_411_MOESM1_ESM.pdf-39-CTBP2

Genes (12): AMPD3, CTR9, DCHS1, DKK3, E2F8, GALNT18, MICAL2, MYOD1, NAV2, PTPN5, RRAS2, TRIM3
Column: 41525_2024_411_MOESM1_ESM.pdf-40-APBB1

Genes (16): CD6, CHRM1, DAGLA, DDB1, EEF1G, FTH1, INTS5, NAA40, SLC22A8, SLC3A2, STIP1, TMEM132A, TUT1, UBXN1, WDR74, ZBTB3
Column: 41525_2024_411_MOESM1_ESM.pdf-43-CTNND1

Genes (25): ANKRD13D, ARAP1, ARHGEF17, CLCF1, CLPB, CPT1A, DLG2, FAM181B, GPR152, GRIA4, KDM4E, KMT5B, LRP5, ME3, MRGPRF, NUMA1, P2RY6, PITPNM1, RSF1, SHANK2, TENM4, TMEM135, TRPC6, UVRAG, WNT11
Column: 41525_2024_411_MOESM1_ESM.pdf-45-GRK2

Genes (19): ALG9, APOA5, C2CD2L, CRYAB, DSCAML1, EI24, GRAMD1B, HEPACAM, KMT2A, MSANTD2, PKNOX2, RNF26, RPS25, SIDT2, SORL1, STT3A, TBCEL, TECTA, UBE4A
Column: 41525_2024_411_MOESM1_ESM.pdf-46-CUL5

Genes (21): ACRBP, ATN1, B3GAT1, CACNA1C, FLI1, GRIN2B, IGSF9B, IPO8, IQSEC3, ITPR2, KCNA5, KCNJ8, LTBR, MLF2, NECAP1, PDE3A, PHC1, PLEKHA5, PRDM10, PTPN6, WNT5B
Column: 41525_2024_411_MOESM1_ESM.pdf-47-ETS1

Genes (20): ABCD2, ACVRL1, ADCY6, ARID2, BICD1, CCNT1, DHH, DIP2B, KCNH3, KMT2D, KRT85, LMBR1L, NR4A1, PDZRN4, PFKM, PRPH, SENP1, SLC4A8, TFCP2, TWF1
Column: 41525_2024_411_MOESM1_ESM.pdf-48-DENND5B

Genes (22): AGAP2, ANKRD52, ATF7, CNPY2, CPM, EIF4B, ITGA5, KIF5A, NAB2, PDE1B, PHLDA1, PPP1R12A, PPP1R1A, PTPRB, R3HDM2, RNF41, SMARCC2, TAFA2, TPH2, TRHDE, USP15, ZDHHC17
Column: 41525_2024_411_MOESM1_ESM.pdf-49-KRT8

Genes (25): ABTB3, ACACB, ANKS1B, ANO4, ASCL1, CHST11, CUX2, DDX54, HECTD4, HSP90B1, HVCN1, KCTD10, LTA4H, MVK, NUAK1, PLXNC1, PTPN11, RPL6, SART3, SH2B3, TBX3, TDG, TMCC3, USP30, WSCD2
Column: 41525_2024_411_MOESM1_ESM.pdf-50-MYF6

Genes (21): CAMKK2, CIT, CLIP1, GCN1, LATS2, MSI1, NOS1, PITPNM2, PIWIL1, POLE, POP5, SETD1B, SFSWAP, SNRNP35, SRRM4, SRSF9, SUDS3, TAOK3, TUBA3C, UNC119B, ZNF664
Column: 41525_2024_411_MOESM1_ESM.pdf-51-NOS1

Genes (26): COG3, CPB2, DCLK1, DLEU7, ENOX1, FBXL3, FLT1, FOXO1, FRY, GPR12, HSPH1, KBTBD6, KBTBD7, KL, LCP1, MYCBP2, NDFIP2, PAN3, RBM26, SLC25A30, SLC7A1, SLITRK5, SPATA13, SPRYD7, TBC1D4, UBL3
Column: 41525_2024_411_MOESM1_ESM.pdf-52-SPATA13

Genes (14): ARHGEF7, ATP11A, CHD8, COL4A1, COL4A2, ITGBL1, METTL17, MMP14, NALCN, PIP4P1, RAB20, RASA3, TM9SF2, ZNF219
Column: 41525_2024_411_MOESM1_ESM.pdf-53-DOCK9

Genes (18): ACTN1, ATG14, DAAM1, DCAF5, DDHD1, GALNT16, HIF1A, KCNH5, MAP3K9, MTHFD1, PPM1A, PPP2R5E, PRKCH, PTGDR, SAMD4A, SIPA1L1, SIX4, SPTB
Column: 41525_2024_411_MOESM1_ESM.pdf-55-SAV1

Genes (13): AREL1, DPF3, ISCA2, MIDEAS, NRXN3, NUMB, PTPN21, RBM25, SEL1L, TMEM63C, VASH1, YLPM1, ZDHHC22
Column: 41525_2024_411_MOESM1_ESM.pdf-56-RGS6

Genes (22): ANKRD9, ARHGAP11B, ASB2, ATP10A, BEGAIN, CDC42BPB, CKB, DYNC1H1, EVL, FBLN5, HERC2, ITPK1, NDN, NSMCE3, PPP1R13B, PPP4R3A, RTL1, SETD3, SNRPN, TECPR2, TMEM121, UNC79
Column: 41525_2024_411_MOESM1_ESM.pdf-57-GPR68

Genes (25): ADAM10, AP3B2, ARNT2, BCL2A1, CEMIP, CLN6, CORO2B, CSPG4, HERC1, IGDCC4, IMP3, KBTBD13, MYO9A, PPIB, RAB8B, RASGRF1, RASL12, SCAPER, SEMA7A, SIN3A, SLTM, SNX33, STOML1, TLNRD1, TPM1
Column: 41525_2024_411_MOESM1_ESM.pdf-59-ALDH1A2

Genes (22): ABHD2, CHD2, CRAMP1, E4F1, FES, IDH2, IGF1R, IQGAP1, MAN2A2, MAPK8IP3, MLST8, NTN3, NTRK3, RAB11FIP3, RCCD1, RHBDF1, RHBDL1, SH3GL3, SLCO3A1, TRAF7, UNKL, WDR24
Column: 41525_2024_411_MOESM1_ESM.pdf-60-SH3GL3

Genes (22): ABCC1, ARL6IP1, COG7, DEXI, GPRC5B, GSPT1, GTF3C1, HS3ST2, KREMEN2, MARF1, MVP, MYH11, NFATC2IP, NUDT16L1, POLR3E, PRKCB, QPRT, SPNS1, TNFRSF12A, TNRC6A, VPS35L, ZNF213
Column: 41525_2024_411_MOESM1_ESM.pdf-61-KREMEN2

Genes (24): ADCY7, ARMC5, CDH8, CNOT1, DOC2A, FBRS, GPT2, IRX5, ITFG1, ITGAL, ITGAM, MMP2, MVP, NUP93, POLR2C, RNF40, RRAD, RSPRY1, STX1B, TBC1D10B, TK2, ZNF668, ZNF768, ZNF771
Column: 41525_2024_411_MOESM1_ESM.pdf-62-MVP

Genes (26): ANKRD11, ATP6V0D1, B3GNT9, C16orf86, CARMIL2, CTCF, DDX19B, DHX38, EXOSC6, FA2H, FBXL8, FBXO31, FHOD1, HAS3, MLYCD, MON1B, PLA2G15, RANBP10, RIPOR1, SF3B3, SLC12A4, SLC7A5, SLC9A5, TERF2IP, ZNF469, ZNRF1
Column: 41525_2024_411_MOESM1_ESM.pdf-63-B3GNT9

Genes (21): ADAP2, ANKRD13B, ARHGAP44, CPD, FLCN, GIT1, KSR1, MIEF2, MYH2, MYH3, NCOR1, NF1, NT5M, PRPSAP2, RNF112, RPL23A, SREBF1, SSH2, SUPT6H, TMEM220, TRAF4
Column: 41525_2024_411_MOESM1_ESM.pdf-65-PIK3R5

Genes (29): ASIC2, CACNB1, CCR10, CCR7, CNP, CNTNAP1, COASY, DHX58, DNAJC7, ERBB2, GJD3, KAT2A, KRT19, MED1, MED24, MIEN1, MLX, MSL1, NLE1, PLEKHH3, PPP1R1B, RHBDL3, STAT5B, SUZ12, TMEM132E, TUBG1, VAT1, ZNF207, ZNF830
Column: 41525_2024_411_MOESM1_ESM.pdf-66-RAB11FIP4

Genes (22): ADAM11, ARHGAP27, ASB16, FMNL1, G6PC3, GJC1, HDAC5, HEXIM1, HOXB7, HOXB9, ITGB3, KANSL1, KPNB1, NAGS, NFE2L1, NPEPPS, NSF, SLC4A1, SP2, SP6, TBKBP1, UBTF
Column: 41525_2024_411_MOESM1_ESM.pdf-67-MPP2

Genes (20): APPBP2, CACNA1G, CHAD, COL1A1, DHX40, ITGA3, KAT7, MKS1, MPO, MTMR4, NGFR, PPM1D, PPM1E, RNF43, SEPTIN4, STRADA, TANC2, USP32, VMP1, XYLT2
Column: 41525_2024_411_MOESM1_ESM.pdf-68-UBE2Z

Genes (17): ACOX1, ARSG, CASKIN2, CDK3, GRB2, HELZ, ITGB4, MAP2K6, PRPSAP1, PSMD12, SDK2, SLC16A6, SOX9, SRP68, TEX2, TMEM94, UBE2O
Column: 41525_2024_411_MOESM1_ESM.pdf-69-STRADA

Genes (18): ARHGDIA, C1QTNF1, CHMP1B, MAFG, MGAT5B, NOTUM, NPTX1, OGFOD3, PIEZO2, PTPRM, RFNG, RNF213, SEC14L1, SEPTIN9, SLC25A10, TGIF1, TNRC6C, TUBB6
Column: 41525_2024_411_MOESM1_ESM.pdf-70-MGAT5B

Genes (12): ARK2C, B4GALT6, CABLES1, CDH2, CELF4, DTNA, KLHL14, OSBPL1A, RMC1, RPRD1A, TTC39C, TTR
Column: 41525_2024_411_MOESM1_ESM.pdf-71-AFG3L2

Genes (8): CXXC1, FECH, MBD1, ME2, NARS1, SMAD7, WDR7, ZBTB7C
Column: 41525_2024_411_MOESM1_ESM.pdf-72-ZBTB7C

Genes (20): APC2, ARHGAP45, CDH20, FZR1, GALR1, GNA11, JSRP1, KISS1R, LSM7, MALT1, NCLN, NEDD4L, NFATC1, PARD6G, PHLPP1, RAX, SALL3, SBNO2, ZNF236, ZNF516
Column: 41525_2024_411_MOESM1_ESM.pdf-73-NEDD4L

Genes (28): ADAMTS10, ATCAY, ATG4D, C3, CAMSAP3, CARM1, CHAF1A, CLEC4G, CLEC4M, ELAVL1, EVI5L, ICAM3, INSR, KEAP1, KHSRP, MPND, MRPL4, NRTN, RAB11B, RFX2, S1PR2, SAFB2, SEMA6B, SH3GL1, TNFSF9, VAV1, XAB2, YJU2
Column: 41525_2024_411_MOESM1_ESM.pdf-74-CACTIN

Genes (21): ACP5, ADGRE5, ADGRL1, BEST2, BRD4, ELAVL3, EPOR, FARSA, FBXW9, GADD45GIP1, GET3, MYO9B, NFIX, NOTCH3, RAD23A, RFX1, SLC1A6, SMARCA4, TEKTL1, TNPO2, ZNF653
Column: 41525_2024_411_MOESM1_ESM.pdf-75-SMARCA4

Genes (21): ACP7, ARHGAP33, COQ8B, DLL3, DYRK1B, FFAR1, HCST, HPN, LTBP4, MAP3K10, MAP4K1, NFKBIB, NFKBID, NUMBL, PAF1, RASGRP4, RYR1, SHKBP1, SIPA1L3, TIMM50, ZFP82
Column: 41525_2024_411_MOESM1_ESM.pdf-77-GRAMD1A

Genes (28): CA11, CBLC, CD79A, CLPTM1, CYP2S1, DBP, DEDD2, DMPK, EGLN2, ERF, EXOSC5, FBXO46, GRIK5, GSK3A, IRGC, IZUMO1, KCNJ14, LIG1, MEGF8, NKPD1, PVR, RASIP1, SACK1E, SAE1, SIX5, STRN4, TMEM160, ZNF296
Column: 41525_2024_411_MOESM1_ESM.pdf-78-ITPKC

Genes (21): BCAT2, BRSK1, CACNG7, COX6B2, GYS1, KLK15, OSCAR, PIH1D1, PPFIA3, PPP1R12C, PRPF31, PRR12, RCN3, RPL13A, SCAF1, SNRNP70, SYT3, TRPM4, TSEN34, ZNF331, ZNF350
Column: 41525_2024_411_MOESM1_ESM.pdf-79-BCAT2

Genes (25): ADCY3, APOB, BABAM2, CAD, DDX1, EHD3, EIF2B4, EIPR1, FAM110C, GREB1, GRHL1, HPCAL1, KCNF1, LRATD1, NAT14, PUM2, PXDN, ROCK2, SBK2, SOX11, TMEM190, ZNF324, ZNF444, ZNF497, ZNF512
Column: 41525_2024_411_MOESM1_ESM.pdf-80-TMEM190

Genes (17): ADD2, ANTXR1, ATP6V1B1, CCT7, CTNNA2, CYP26B1, EGR4, GFPT1, HEATR5B, HK2, HTRA2, LOXL3, NRXN1, PRADC1, RAB11FIP5, SOS1, ZFP36L2
Column: 41525_2024_411_MOESM1_ESM.pdf-81-DPY30

Genes (30): C1QL2, C2orf68, CLASP1, DDX18, DUSP2, ERCC3, FBLN7, GLI2, GPR17, GPR39, INHBB, IWS1, KCNIP3, LCT, MGAT5, POLR1A, RANBP2, SEMA4C, SLC5A7, SLC9A2, SNRNP200, ST3GAL5, ST6GAL2, STARD7, TFCP2L1, TGFBRAP1, TMEM150A, TMEM185B, WDR33, ZAP70
Column: 41525_2024_411_MOESM1_ESM.pdf-82-TMEM150A

Genes (19): ACVR2A, AGPS, CACNB4, CHRNA1, FMNL2, GAD1, HOXD9, ITGA6, KIF5C, LRP2, NEB, RAPGEF4, RND3, SCN1A, SCN2A, SCN3A, SLC25A12, STK39, TANK
Column: 41525_2024_411_MOESM1_ESM.pdf-83-LCT

Genes (24): AAMP, BMPR2, CALCRL, CAVIN2, COL5A2, DES, FZD7, GMPPA, HECW2, HYCC2, IGFBP2, ITGA4, MAIP1, MYO1B, NAB1, NCKAP1, OSBPL6, PLCL1, SESTD1, SLC39A10, SPEG, STAT1, STRADB, UNC80
Column: 41525_2024_411_MOESM1_ESM.pdf-84-OSBPL6

Genes (25): ACSS1, ADAM33, ATRN, BANF2, BTBD3, CDS2, CENPB, CRNKL1, CST3, GFRA4, GPCPD1, HSPA12B, JAG1, KIF16B, LZTS3, NXT1, PLCB1, PTPRA, RASSF2, SCRT2, SLC24A3, SLC4A11, SSTR4, STK35, TASP1
Column: 41525_2024_411_MOESM1_ESM.pdf-86-TCF15

Genes (18): ACTL10, ASXL1, CCM2L, CDK5RAP1, CHD6, DLGAP4, E2F1, FITM2, GDAP1L1, GHRH, HNF4A, MATN4, PHF20, PPP1R16B, PTPRT, RALGAPB, SPAG4, TTPAL
Column: 41525_2024_411_MOESM1_ESM.pdf-87-ENTPD6

Genes (27): ABHD16B, APCDD1L, ARFGEF2, ATP9A, BMP7, CEBPB, DIDO1, EYA2, GATA5, HRH3, KCNQ2, LKAAEAR1, MRGBP, NCOA5, NTSR1, OSBPL2, PCIF1, PMEPA1, PREX1, RGS19, SALL4, SLC12A5, SLC17A9, TAF4, TFAP2C, ZMYND8, ZNFX1
Column: 41525_2024_411_MOESM1_ESM.pdf-88-MATN4

Genes (24): ADAMTS1, AGPAT3, BACE2, BRWD1, C22orf39, DIP2A, DSCAM, GABPA, IL10RB, ITGB2, KCNJ15, KLHL22, LRRC3, MICAL3, NRIP1, PAXBP1, RIPK4, RRP1B, SLC19A1, SLC37A1, SLC5A3, UBE2G2, VPS26C, ZDHHC8
Column: 41525_2024_411_MOESM1_ESM.pdf-89-OPRL1

Genes (19): AIFM3, ASPHD2, CABIN1, CASTOR1, CHCHD10, EIF4ENIF1, HIC2, MORC2, MTMR3, NEFH, OSBP2, PPM1F, RAB36, RNF215, SF3A1, TBC1D10A, THOC5, TOP3B, ZNRF3
Column: 41525_2024_411_MOESM1_ESM.pdf-90-AIFM3

Genes (23): A4GALT, CACNA1I, ELFN2, GALR3, GRM7, HMGXB4, ITPR1, MGAT3, MYH9, PACSIN2, PDGFB, PICK1, PMM1, PPP6R2, RPL3, SBF1, SCUBE1, SEPTIN3, SHANK3, SLC16A8, SOX10, TRABD, ZBED4
Column: 41525_2024_411_MOESM1_ESM.pdf-91-DEPDC5

Genes (15): ATRIP, CCR1, CELSR3, CTNNB1, DHX30, KLHL18, NBEAL2, PFKFB4, PLXNB1, SACM1L, SCN5A, SMARCC1, SNRK, TMEM158, VILL
Column: 41525_2024_411_MOESM1_ESM.pdf-93-CLASP2

Genes (17): ADAMTS9, BOC, CASR, CBLB, CPOX, DRD3, GAP43, LRRC58, PDHB, PDZRN3, POLQ, PRICKLE2, PSMD6, SENP7, SLC49A4, UBA3, ZBTB20
Column: 41525_2024_411_MOESM1_ESM.pdf-95-PXK

Genes (23): ARMC8, ATR, CHST13, COMMD2, DIPK2A, EPHB1, MCM2, MED12L, MYLK, NUDT16, PAQR9, PIK3CB, PIK3R4, PLCH1, PLXNA1, PLXND1, RASA2, SIAH2, TRPC1, UMPS, ZBTB38, ZIC4, ZXDC
Column: 41525_2024_411_MOESM1_ESM.pdf-96-HACD2

Genes (27): APBB2, ATP8A1, BLOC1S4, CCDC149, CPEB2, CRACD, CRMP1, DCAF4L1, DYNLT2B, FBXO45, GSX2, HMX1, HTT, IGFBP7, KDR, KLB, LGI2, NKX1-1, NSD2, PHOX2B, RBM47, RELL1, SLIT2, SOD3, TEC, TNK2, ZNF518B
Column: 41525_2024_411_MOESM1_ESM.pdf-98-ACAP2

Genes (29): AADAT, ANKRD17, AP1AR, AREG, ARSJ, BLTP1, CCNA2, DKK2, EDNRA, GRIA2, ING2, MARCHF1, NUP54, POU4F2, RCHY1, RNF150, SCOC, SDHA, SH3RF1, SHROOM3, SLC9A3, SMARCAD1, SPCS3, TBC1D9, TENM3, TRPC3, UNC5C, WDFY3, ZNF827
Column: 41525_2024_411_MOESM1_ESM.pdf-99-DCK

Genes (24): ADAMTS6, ANKH, CDH10, CRHBP, CTNND2, GPBP1, KIF2A, LHFPL2, LPCAT1, MTMR12, NADK2, NIPBL, NSUN2, PLK2, PRKAA1, RHOBTB3, SEMA5A, SKP2, SLC1A3, SLC30A5, SLC6A3, SREK1, SSBP2, TRAPPC13
Column: 41525_2024_411_MOESM1_ESM.pdf-100-CLPTM1L

Genes (6): ACSL6, ADAMTS19, CCNI2, CSF2, FNIP1, KCNN2
Column: 41525_2024_411_MOESM1_ESM.pdf-101-FAM174A

Genes (20): ARL10, CPEB4, CYFIP2, DPYSL3, DUSP1, GALNT10, GRIA1, ITK, MAT2B, NDST1, POU4F3, RBM22, RNF145, SLC36A1, SLIT3, SLU7, SPARC, STK10, SYNPO, TENM2
Column: 41525_2024_411_MOESM1_ESM.pdf-103-SPRY4

Genes (10): ADAMTS2, CANX, CNOT6, FLT4, GRK6, HNRNPH1, LMAN2, MGAT4B, PFN3, RNF130
Column: 41525_2024_411_MOESM1_ESM.pdf-104-NSD1

Genes (23): BTN1A1, BTN3A3, CDYL, E2F3, ERVFRD-1, FAM50B, GFOD1, H3C12, H4C11, HLA-F, KIF13A, OR10C1, RANBP9, RBM24, RIPK1, RNF39, RREB1, SCAND3, SLC22A23, SOX4, TRIM27, TRIM7, ZFP57
Column: 41525_2024_411_MOESM1_ESM.pdf-105-MGAT1

Genes (30): AFDN, ARID1B, BEND3, CLVS2, CNKSR3, EZR, GPR6, GRM1, HTR1E, IL20RA, LRP11, MAP3K7, MPC1, NUS1, OLIG3, PDE10A, PHF10, PLG, PM20D2, PPP1R14C, RPS6KA2, SLC35D3, SLC35F1, SRSF12, STXBP5, THBS2, TNFAIP3, TRAF3IP2, TULP4, UST
Column: 41525_2024_411_MOESM1_ESM.pdf-109-HTR1E

Genes (22): ADCYAP1R1, CDK13, CRHR2, EVX1, FOXK1, GCK, GLCCI1, GLI3, HOXA1, HOXA11, HOXA2, INHBA, LFNG, NEUROD6, PHF14, PLEKHA8, PRR15, SFRP4, SNX13, STARD3NL, TNRC18, URGCP
Column: 41525_2024_411_MOESM1_ESM.pdf-110-FAM20C

Genes (27): ABCB4, ADCY1, ARPC1A, ATXN7L1, CDK6, CLIP2, DLX5, DMTF1, DYNC1I1, EGFR, EPHB4, GPR22, GUSB, HIP1, IGFBP3, MAGI2, MEPCE, MLXIPL, MYO1G, OGDH, PHTF2, RFC2, TRIM56, TRRAP, VPS37D, YWHAG, ZNF479
Column: 41525_2024_411_MOESM1_ESM.pdf-111-YKT6

Genes (17): AGAP3, CADPS2, CALD1, CASP2, FLNC, GIMAP1, GSTK1, IRF5, KCND2, KCNH2, LRRC4, PLXNA4, SLC4A2, SMO, TRIM24, ZC3HAV1, ZNF398
Column: 41525_2024_411_MOESM1_ESM.pdf-112-DOCK4

Genes (19): ANK1, AP3M2, ASH2L, BPNT2, CLU, DPYSL2, DUSP26, ELP3, GSR, INTS9, KAT6A, KIF13B, NPBWR1, NRG1, NSD3, RHOBTB2, SCARA5, SLC20A2, SOX17
Column: 41525_2024_411_MOESM1_ESM.pdf-114-SLC39A14

Genes (11): ARFGEF1, CALB1, KCNB2, MYBL1, NECAB1, PREX2, RALYL, RIPK2, TMEM64, WWP1, ZBTB10
Column: 41525_2024_411_MOESM1_ESM.pdf-115-YTHDF3

Genes (24): ADGRB1, AGO2, ANGPT1, DENND3, GDF6, KCNK9, KCNQ3, MED30, MTDH, PABPC1, PHF20L1, PTDSS1, PTP4A3, RPL30, SACK1H, TAF2, TIGD5, TMEM65, TRAPPC9, TRIB1, UBR5, VIRMA, WASHC5, ZFAT
Column: 41525_2024_411_MOESM1_ESM.pdf-116-RUNX1T1

Genes (22): ARHGAP39, ARHGEF39, BNC2, BRD10, DNAJB5, EXOSC4, FBXL6, KLHL9, LRRC24, MOB3B, MYORG, NFIB, PARP10, PHF24, PUF60, RFX3, RPP25L, SACK1H, SMARCA2, TAF1L, TUSC1, ZNF517
Column: 41525_2024_411_MOESM1_ESM.pdf-117-FAM83H

Genes (19): AGTPBP1, APBA1, DAPK1, FBP1, FBXO10, FGD3, GDA, GNE, GRHPR, KLF9, NAA35, NPR2, OGN, PIP5K1B, PTCH1, RORB, S1PR3, SUSD3, TRPM3
Column: 41525_2024_411_MOESM1_ESM.pdf-118-TLN1

Genes (19): FBXW2, GAPVD1, GARNL3, GPR21, HSPA5, MAPKAP1, MVB12B, NR6A1, PAPPA, PIP5KL1, RABGAP1, RALGPS1, RC3H2, SH2D3C, ST6GALNAC6, TRIM32, WHRN, ZBTB34, ZNF618
Column: 41525_2024_411_MOESM1_ESM.pdf-120-ZNF618

Genes (14): ABL1, ASB6, CRAT, DOLK, ENDOG, GPR107, ODF2, PRRX2, SH3GLB2, SPTAN1, TBC1D13, TOR1B, USP20, ZER1
Column: 41525_2024_411_MOESM1_ESM.pdf-121-ODF2

Genes (21): ABCA2, BARHL1, CACNA1B, COL5A1, EHMT1, FUT7, GPM6B, GTF3C4, MYMK, NACC2, NOTCH1, PHKA2, PLPP7, POMT1, RALGDS, SAPCD2, SSNA1, TLR7, TSC1, VAV2, WWC3
Column: 41525_2024_411_MOESM1_ESM.pdf-122-NUP214

Genes (26): ADGRG2, BRWD3, CFP, CLCN5, CLDN2, DRP2, GDPD2, GJB1, HDAC6, IL1RAPL2, KDM6A, KLHL34, LAS1L, LPAR4, MAGEH1, MED12, MSN, NALF2, NYX, PCDH19, PHEX, SAT1, UBA1, USP9X, WDR13, ZDHHC15
Column: 41525_2024_411_MOESM1_ESM.pdf-123-ADGRG2

Genes (17): ABCD1, ACSL4, AMMECR1, ATP11C, AVPR2, BRCC3, FAM50A, FUNDC2, GDI1, HCFC1, IDH3G, INTS6L, MORC4, OCRL, PAK3, PHF6, SASH3
Column: 41525_2024_411_MOESM1_ESM.pdf-124-MORC4

Paper: PMC10959942
